Paper: PMC7835376 (part 6 of 6)
Gene lists read by software from the paper's tables and supplementary files (Rummagene). Names were converted to human gene symbols, whatever the organism studied; row order is not kept.

Column: 41467_2020_20765_MOESM6_ESM.xlsx-Top-ranking_pre-TNF-alpha_HAEC-Ontology
Caption: species using comparisons of RELA ChIP-seq and ATAC-seq data from mouse and cow (Fig. **3**)  Supplementary Data 3
Genes (1394): CD83, F2RL2, HDGFL3, FOXI1, DUSP10, ATXN1, ARHGAP12, GK2, FRAS1, CEMIP, TACC2, EXOC6, FLI1, BCL6B, GKN2, SPP2, PLPP7, ARL4A, CTAGE1, RARG, GNAI2, PXDC1, ZNF217, BCL2L2-PABPN1, PDE4B, CBX7, SERPINE1, CALCRL, CCR10, ZNF572, CDC50B, CDC42EP2, SKIL, PTK2, FGF12, PSPH, SBNO2, ETV6, HSF2BP, BCDIN3D, FGGY, ART4, JAZF1, HHIP, COPS8, PTPRB, SMARCE1, XXYLT1, MED15, KLF6, MAML2, MMADHC, CLDN1, DNAH5, KCNJ15, ZMYND8, GDPD5, FOXO1, CTXN3, FEM1C, ZBTB16, SEMA6B, POLL, WSCD1, SEC23A, SMAD3, PPIAL4G, POFUT2, BCAS1, DOCK4, CD28, GNB1L, TMEM278, MANBA, TRIB2, ZMIZ1, CDNF, SERAC1, EEA1, CEBPD, ESAM, LIMD2, TTLL8, CASD1, RPS24, PLEKHG2, NPIPB5, MRTFB, SPTBN5, TRIO, LEMD2, PIK3R4, VGLL4, ACTG1, STK32A, CEACAM19, BNC2, WBP2, AP5Z1, TNS1, SCAMP1, LAMP3, HASPIN, ENC1, CSF1R, SLC22A1, RPS27A, GLIS3, GPR88, CCL22, NANOS2, NBPF15, VSIG2, CRYAA, CCBE1, PRPF18, IZUMO1R, ACBD6, CAPZB, FBLIM1, MALSU1, GDAP2, KCMF1, FAM53A, TSSK1B, LRATD2, DNAAF2, NFATC2, IRF2BPL, GNA12, DDIT4, JUN, RAB11B, ZNF469, HRCT1, NKX1-1, HNRNPUL1, CEACAM16, MOXD1, POMZP3, UBE2E1, STK11, LSG1, CTAGE15, RFX3, MR1, AFAP1L1, KDM1A, ZNF618, ZNF605, IFNGR1, LRP12, LAT, BEAN1, EIF1, PTCD2, PDZK1IP1, CNGB1, KCTD16, FOXP4, TIGD6, TMEM95, CCL2, CNKSR3, TNFRSF10D, TAX1BP1, EYA2, MAPK1, HSPA9, ZEB1, NFKBIE, RPGR, ZBTB8B, RAPH1, WNT7B, ABLIM2, SPATA31A3, ICAM1, S1PR3, ADAMTS7, PANX1, ERRFI1, TM9SF4, ADGRF5, MARF1, STN1, NBPF1, MAP2K6, PTGIS, TNFAIP2, TRPM3, FAM241A, RANBP6, NFE2L1, TEAD1, TAGLN2, POSTN, CTNNB1, PKM, LDLRAD3, VWA8, HLA-E, CFAP45, TNFSF15, PDCD6IP, ST3GAL1, SIK1, PIM3, CHD9, ARRDC2, MYO1C, ETS1, NSMAF, CRP, GADD45B, ARHGEF26, BMPR2, TNFRSF10B, ERG, TMEM87B, SNRK, COMMD7, FBXW10B, AHR, BLOC1S5, SULT1B1, USP44, FOXK1, B3GNT2, JADE2, ADA, TRIM37, CD180, EFEMP1, BLID, ETV4, RPL39L, LIMS1, MSRB3, PTPRF, RYK, RHOBTB2, ETS2, IGF2R, BANK1, GAN, SLC43A2, UBE2D1, SKAP1, OSGIN2, P2RY1, DCP2, DDI1, AANAT, STK40, BCL3, PLAGL2, MCAM, ZNF780B, PPM1E, KLHL5, TAS2R41, KCNB1, MAPK10, RNF112, HIVEP3, ZBTB8A, UBXN1, TNFAIP8, TGM2, ATG16L2, P3H2, CDON, KRABD2, GRM4, CD9, ACOXL, TGFBR2, DIAPH1, FAM163A, GHSR, CREG2, OGFRL1, MTUS1, YIPF5, SORD, PLEKHG1, AHCYL1, HYAL2, EBAG9, ATXN2, GIMAP6, SLFN11, TRIT1, LMCD1, MAST3, ENPP6, FAR1, ICOSLG, CTDP1, ARHGEF19, STAB1, LIPA, SIM1, DNAJC10, ATP13A3, NOTCH1, NSFL1C, COLGALT1, PELI1, SETBP1, COX4I1, APOL3, TENM3, FLVCR1, ZNF827, BBS4, ACTBL2, UMPS, PPP1R9B, PABPC1, CETN1, ZC3H12C, ROBO1, SALL4, LAMB1, BIRC2, MIER3, NRG1, QKI, SPRY1, NR2F2, SPOCK1, MTMR10, RIMS1, AFG2A, HLX, ADARB1, LHFPL2, LGALSL, FKRP, ARHGEF17, ABCE1, ARHGAP24, CISD1, PALD1, NALF1, ABLIM3, VIPR1, SSH1, SH3BGRL2, RPH3AL, SPNS2, RSU1, NOL6, SEC16A, TSC2, KLF10, ZNF521, SLC12A2, LIPG, CTCF, B3GNT6, TMEM53, MASTL, BIRC3, SCAF8, ANP32E, RIN2, DPYSL3, TMSB10, ASIC2, GADD45A, FRMD4A, TATDN3, MYRIP, ZNF546, ADGRG6, BNIP1, SENP2, P2RX4, CLCNKB, SLCO2A1, TDRD5, ITGB1BP1, SH3PXD2A, BIN1, HSF2, POU2F1, NANOS3, TGIF1, ASXL1, TMEM184B, ADM, TBC1D2B, BICD1, HS1BP3, DNAJB12, ADAMTSL1, FAM3A, TCF4, SESN1, NDE1, PLGLB1, SOX17, DST, MYOF, SLC45A1, STARD4, PSEN2, MCHR2, ADGRL4, FERMT1, LMO7, IRAK2, HMGA2, TMEM267, FOXO3, ITPKB, INPP5K, BTRC, NFKB2, ZNF621, IFIH1, CHRNB4, PSEN1, S1PR4, MRPL30, PLEKHO1, RPS3, SLFN5, PPP1R16B, ROBO4, GJA5, TRMT5, MEIS1, RBL2, KIFC3, PTHLH, GLS, TNFRSF1B, KCNIP4, ATP5PF, FAIM2, WASF2, TMEM212, VWF, IL31RA, RPUSD4, CDC42EP3, P2RX5, SLC39A8, NAB1, EPHA2, TBX18, SLC17A5, LAMB4, SLC25A47, RALB, SLC2A6, TECPR1, CORO1C, ZDHHC14, EMC8, SMCO2, CRTAC1, AIPL1, TRIB1, CDC42BPG, GRAMD1A, GALNT1, LIMK2, CTIF, LIG1, PARD3, PAPLN, OSR1, PCDHGC5, DGKD, APLNR, NPIPB11, MYDGF, SAMSN1, ECT2, IL32, NAV2, ABHD2, POLA2, GIMAP4, TINAGL1, MAFB, GSDME, KHDRBS1, CERK, RPIA, SMAD7, TRIM56, VWA1, ALDH1A1, CIT, CP, TPRKB, PPP1R35, PTGER4, GRIA2, BUD13, KRR1, PTPN14, MEF2D, SLC47A1, ZNF142, ID1, CNOT12, GRAP, DCUN1D3, NOS2, TBC1D10A, C16orf46, EIF4G3, KIAA1586, GLRX, TMEM156, PDLIM5, LAMC1, PRICKLE2, SLC35B2, DAB2, CMIP, NAPG, EFCC1, RAP2B, LTBP1, EHD4, SLC22A23, HM13, MED30, TMEM161B, PPP1CB, MRPL19, DAAM1, PCGF5, ARID3B, PAN3, DLC1, EPAS1, LRRC1, ARRB1, RPRD1B, CYTL1, PTTG1, BCL2L2, PLCL2, EIF4E3, SMAD1, CENPF, SH3GL2, RND3, SPEN, GSDMD, ANXA2, GJA4, HTR3A, H4C11, P2RY6, OPCML, FLOT1, DHX40, CITED4, PKIG, MPDZ, LSMEM2, TNIK, NADSYN1, SPNS3, GSTP1, MAFF, PITPNB, DDHD1, FGF2, TRMT9B, CCND1, NR3C1, DENND3, ARFRP1, DCHS1, ACO1, VEGFA, PLGLB2, ADAMTS6, SULT1A4, DNAAF1, ZNF608, GJA1, HIF1A, KLF2, FNDC3B, SLC45A4, CXCL1, EVA1A, PDK2, TLR10, BCAR1, KLF3, EXT1, CDK6, CCDC3, TMEM131L, TMEM39A, UGT2A1, CCZ1B, SNX9, MAP3K1, NBAS, CCL20, RBM48, LRIG3, TBC1D5, PLA2G4C, SMARCC2, FLVCR2, KIAA1549L, RAPGEF6, RELB, PDGFB, FOXL1, ZNF396, PRRC2B, EGFR, RHD, CD34, OXA1L, PRSS3, PLEC, HPCAL1, IP6K3, DPEP1, ARHGAP26, ETFBKMT, RANGAP1, TRPM1, RPL3, TOX, SPATA33, ARHGAP31, KLF11, DNPH1, CELA3B, NMNAT2, PRKCE, NHERF2, BHLHE40, EPPK1, PPP1R15B, COL18A1, S100Z, CXCL12, BBC3, COLEC12, TNFRSF6B, NUDT6, NOP53, SSPN, SERPIND1, PRKN, TTN, MON2, NOVA2, RBFOX2, TRIM25, MKLN1, APPL2, KCNJ12, MAP3K11, FGL2, ATF5, ZBTB20, ADAMTS9, GRHL1, PSMG1, ARL14EP, RHOB, IL33, LYRM1, EIF5, LARS1, COTL1, IDO2, CHCHD6, RPRD1A, SAP18, CTNS, PTPRM, COX4I2, BACC1, ANKDD1A, BCL2L11, VCAM1, MBNL2, MPZL1, NUDT4, LTA, PNMA1, CGNL1, ANO10, SORL1, NEDD1, TP53BP2, MTHFD2L, VAPA, CD276, RHBDF2, TRIM47, SH3BP5, SIRT2, RGS3, TSPAN18, PPM1H, PRKRA, CCT6A, STARD10, CCDC86, WBP1L, ATG7, TIFA, PTBP2, HIVEP2, TMC1, IKBKG, DOCK10, EPHB2, ARRDC4, PTPRC, ST6GAL1, ZFP36, NAT8, CSF3, TAF1C, ARSG, INSL5, BMP8B, CUBN, MMRN2, SH3RF3, PFKFB3, KCNJ1, LAMC2, GATD3, ABCC1, CYP17A1, TNFSF4, NUAK2, ADGRF1, TPP1, OR10S1, GIMAP8, GJA8, PARD6B, FLT1, COMT, ZNF367, CCL28, GCOM1, IMMP2L, SGCE, FGD6, RNF41, CLDN5, CROCC, SYT1, FAM110A, C2CD4B, ARRDC3, BMP2, EFCAB13, FOXP1, LPP, ARHGEF28, MCTP2, CYP26A1, TPCN2, GATA2, SYNPO, SH2B3, KCTD11, APOL1, KSR1, DDAH1, AAGAB, PLA2G4B, ANGPTL2, AKT1S1, AMZ1, ASAP2, TENT4A, MAMDC2, PLLP, CLDN22, NDRG1, GORAB, PIK3C2B, SEC14L5, SLC15A1, ANKRD1, MSX1, PKD1L1, RIPK2, DYNLT4, LGR4, SP100, CWC27, TRAF1, PLCG2, ZC3H7B, ELOVL4, GOLPH3, KLF7, PTP4A2, AGAP1, MS4A10, GNA15, PLCD4, GPR107, BANP, MOBP, PRKCH, BNC1, NCS1, MAT2B, PRKAB1, MCM5, RTN4, EDEM3, CTRB1, TAX1BP3, ANO2, AREG, AVL9, DOCK9, BMPR1B, TCIM, SOX7, HYI, CEP135, CYTH4, PIEZO2, CCDC141, ELL2, PITX2, AP1M1, PLXND1, PTPN1, LCK, TRIM8, ST3GAL5, MBNL1, SEMA7A, SACK1D, CUL9, TWIST1, SIRT4, CEBPB, ATOH8, MAP3K7CL, HYCC1, ZNF407, KITLG, CCN2, EGFL7, PLXNA1, MIDEAS, SOCS6, TNP1, CSF1, NR5A2, PITPNA, PGGT1B, ACSM6, TNFSF8, NRIP1, DCTD, XPR1, FGF20, EML6, MRPL15, PRR3, MKI67, GAP43, SCN1B, GALNT10, BCAR3, KLHL3, THRB, YPEL2, SEC23IP, MTMR14, BCL10, PPIAL4C, EEF1A1, SNCG, NUP153, MARVELD1, ACKR3, SIK2, OTULIN, XPNPEP1, LMNB1, GPR135, PAWR, NXPE3, ERCC4, MITD1, TTC28, CH25H, DDC, EHD1, GIMAP2, STMND1, CFAP95, SMCO3, XIRP1, TSEN15, APBB2, ACP6, B4GALT5, C10orf62, ARID1A, A3GALT2, RUNX2, DBX1, BBOX1, NFKBIL1, PLK2, BMPR1A, CAVIN2, STEAP1B, AMPD3, NOLC1, RLBP1, ADPGK, PKHD1L1, SP140L, ZFP36L1, PLPP4, COL6A6, CDK17, TNFRSF10C, RALGPS1, RIGI, PRKD2, IL1A, FKBP9, CD247, PTGR3, MGAT5, SMPD1, HDAC1, UNKL, KCNJ16, GASK1B, GRAMD1C, TBC1D21, MAPKBP1, ITGB5, CD59, CACNA1E, IL20RB, FBXO31, PLAAT1, IGF2BP2, CCR7, GNG7, ASCC2, SYNJ2, LRRC32, OR6T1, CDC5L, PTPRR, GOLGA7B, TICAM1, EPHB4, IFIT2, BCL9, ENPEP, TANC1, ZFP64, GYPC, CAPN12, RAD51B, LRRN3, YME1L1, AFAP1, HHEX, SHH, OSBPL3, TLR2, QPCT, CDC42SE2, PID1, CACNA1A, ZNF664, SGIP1, GRM7, DUSP23, LINGO1, F2R, PTMA, NID2, KIF2C, RAPGEF4, RNF126, HDAC9, TMCC1, ARID2, CXCL2, LANCL2, ZNF354A, GRAMD2A, EVA1B, PLEKHA1, CD82, FAM50B, COPRS, SDK2, STXBP3, CPNE5, TMEM170B, RAB44, MTSS1, NFE2L3, CDR2, SLC38A4, TNFSF18, SPIDR, HLA-A, EPS8L3, PSAPL1, TSC22D4, SH3TC1, SH3BP4, FOSL2, UTP6, NCEH1, INSR, FAM124B, DPF3, GP9, SH3GL3, OR2S2, OLIG3, LYZL1, RAB27B, SERBP1, RFX8, BCL2L14, EXTL2, IRF2, LATS2, RAPGEF5, INO80C, TMEFF2, MYO18B, RANBP2, RAB6B, PHLDA1, SPIN1, ITGAV, POLR1H, AMBP, DUSP5, PLB1, CEMIP2, NUAK1, ZFP36L2, IYD, DDX60L, KLHL42, DUSP11, MMP10, MMAA, RPS6KA2, DDX60, HIP1, RBM17, NTN4, ZNF281, SEZ6L, JAG1, RASGRP3, MEOX1, FOXB1, CCNL1, F2RL1, ZNF32, PPL, ECE1, SLC35A5, MRPS18A, WRAP53, THBS1, TLE6, SFR1, NMUR1, SH3RF2, PRL, TMEM44, EAF1, RPN1, R3HCC1, ARL4C, LAMA1, ADGRV1, LDLRAD2, SEC14L1, NAA20, NFIB, NOTCH2, DOC2B, GON4L, BMP10, CPN2, NR2C1, PDGFRL, POU6F2, TXNDC5, CCDC107, SEC24D, PCNX3, RNF213, OAS3, ZNF574, NR1D2, RAB11FIP4, ACER3, TLN2, HES1, TMEM185B, C1orf115, ACTN4, TNFAIP3, ABCG1, HDGF, KIF13A, RASGRP1, NFATC1, CTNNA1, DAW1, MRC2, TRIM44, LYZL4, FLRT2, ZMAT4, CLK4, SPTBN1, REL, KCTD12, SUFU, PIK3IP1, ATP6V1A, ICA1L, TK2, PPM1F, SVIL, DLGAP1, TRIP4, MYH9, FIGNL1, MEF2C, RRAS2, CAPN2, TNFSF10, GPBP1, SPATA16, MTMR2, MMP1, SLFNL1, RIPOR1, TATDN2, PI4K2A, TBL1XR1, CAMKK2, KCNG1, ADTRP, CLEC14A, YWHAZ, MRPL1, CTTNBP2NL, MPC1, PPP2R1B, PPARA, UBASH3B, PIK3R1, MYSM1, KLF14, TP53, BRAF, ACAA2, NDST1, NFKBIA, SAP30L, GNPTG, OSBPL6, SPATA31A1, RASD2, TPRG1, PDLIM1, SMNDC1, PLAU, TMEM17, HIVEP1, MED24, CNGA3, SLC18A3, RRM2, ZFP91, FBLN7, CREB1, ZNF77, CD46, AMZ2, IER2, TPBGL, SLC9A8, NFKB1, CDC42EP4, MICAL2, RTRAF, APCDD1, ACTA2, ZNF792, BHLHA15, LOXL2, NLK, NCOR2, TNIP1, FNBP1L, NFKBIZ, HMGXB4, UQCR10, SRPX, BMAL1, MAP2K3, ZC3H15, EPN2, POLR1A, TPO, WDSUB1, CEP162, IL6ST, SHISA4, PSMB7, RAP2A, GPR3, JCAD, NSUN7, ANTXR2, SAE1, PNRC1, TMCC2, IL1B, TNFRSF10A, ELFN2, LMAN1, CSRNP1, C12orf57, ITGB7, ARGLU1, EDN2, MAN1A2, U2AF1, TMEM163, EMSY, TRAPPC3, SAR1B, LMOD1, PUM3, TUBB2B, TYW1, SOX4, SNX11, HAAO, USP40, SNX13, RGS6, TPM1, APP, AQP5, H1-8, CCDC80, PTX3, LPXN, ZSWIM2, ITPR2, TRIM69, SLC38A2, TM6SF1, NEK6, NTM, CDH5, METTL14, OR6J1, HNRNPA2B1, CUL3, PPP1R3E, NREP, LCP2, AKR1E2, DHRS3, AZIN1, ABCC6, DUSP6, TGFB1, TACSTD2, CNTNAP1, KRT17, ZSWIM4, MAK, ZNF366, IER3, CBX1, POU2F2, ATP10B, HSPG2, HRH4, UBE2E2, COL6A3, ODF4, COG6, EDC4, ZNF12, CAMK1D, CLIC4, SPN, ADCY2, PSMA6, PXDN, H3-5, IGF2BP3, TBC1D22A, MLIP, MAP3K20, PDZD2, KPNA2, ITSN2, POMP, DPYD, NFKBIB, ZFPM2, DAP3, DYNC2H1, PLD1, CTPS1, MRPL24, BACH1, CADM1, TFF3, NRP1, TFE3, NT5C1B-RDH14, DNER, TOMM7, MEAK7, ADCY10, ITPR1, SYS1, MSR1, GIMAP7, KRTAP5-7, ZC3H3, BATF, HMGA1, SMIM12, MCCC1, TMEM131, NCK1, RPS6KA1, WSB1, CACHD1, TNRC6C, SLC16A7, BMP4, HIBADH, PRF1, ADD3, TAPBP, ETAA1, PHC2, NNMT, RALA, PTPRE, CSNK1A1L, RBBP8, SLC66A1, WARS1, RGCC
